Paper: PMC11362714
Gene lists read by software from the paper's tables and supplementary files (Rummagene). Names were converted to human gene symbols, whatever the organism studied; row order is not kept.

Column: f1000research-11-137058.nxml-Table_1-ID
Genes (6): EXOSC10, EXOSC6, EXOSC1, EXOSC8, EXOSC2, EXOSC9
